Paper: PMC5500295
Gene lists read by software from the paper's tables and supplementary files (Rummagene). Names were converted to human gene symbols, whatever the organism studied; row order is not kept.

Column: pone.0180382.s002.doc-0-Industry
Caption: Note: The estimation results of common factors are presented in Table in **S2 Table**  Panel data model estimation results of common factors.(DOC)  Click here for additional data file
Genes (10): CALCR DAP ENG FBXO3 INS KIT MEA1 NDUFAB1 RET TFF3
